Source: Rummagene, which extracts columns of genes from supplementary tables. Genes are given as human symbols even where the study used another organism, and not in the table's order.

Genes (78): AASDH, ADH1A, ADH1C, ADH6, ALPK1, ANXA5, ARSJ, ATP10D, BANK1, BDH2, CASP6, CD79A, CEACAM7, CHRNA9, CLC, CNGA1, COMMD8, CORIN, DCUN1D4, DEDD2, EIF4E, ENPEP, EXOC1, FABP2, FAM13A, FCGBP, GABRA2, GRIK5, HERC3, HERC6, HSD17B11, HSPA4L, IGFBP2, INTU, KLHL8, LAMTOR3, LTBP4, MANBA, MTTP, NAP1L5, NEUROG3, NMU, NOA1, NUDT6, PDE5A, PLA2G12A, PNKD, POLR2B, PPA2, PPAT, PPM1K, PSG4, PTPN13, RAP1GDS1, REST, RPL34, SEC24D, SERTAD1, SERTAD3, SGCB, SLC39A8, SLC4A3, SMARCAD1, SNCA, SPP1, SRD5A3, TIFA, TIGD2, TRAM1L1, TRMT10A, UBE2D3, UBE2K, UGT8, USP46, USP53, WNT10A, ZAR1, ZNF574
Column: 1476-4598-9-100-S6.XLS-Supplementary_table_5-Gene_Symbol
Caption: difference between the two patient groups resulted in 107 genes, summarized in Additional file **6**  Additional file 6Genes that show corresponding mRNA expression and DNA copy number changes in early onset CRCs. Genes (with respective probe IDs) with mRNA expression levels corresponding to DNA copy number, also situated in regions with statistically significant difference in early onset compared to late onset patients are listed. The expression ratio is calculated as median expression in samples with gain or loss divided by median expression in samples with normal copy number. The number of tumors with copy number aberration in the early onset and late onset groups are indicated, as well as the P-value. The resulting genes are primarily sorted by increasing P-value, based on aCGH-analysis alone, followed by a sort based on the expression-ratio  Click here for file

Paper: PMC2885343
